Gene lists read by software from the paper's tables and supplementary files (Rummagene). Names were converted to human gene symbols, whatever the organism studied; row order is not kept.

Genes (63): ACP2, ACP3, ACP4, AEBP2, ANKRD17, ARL8B, ARNT, CCDC66, CHRNA3, CHRNB2, CHRNB4, DMRT3, DSCAM, DST, DUSP26, DUSP7, EGFR, EGR2, EGR4, ELF1, ELF2, EN1, ERBB4, FGF1, FGF10, FGF16, FGF20, FGF3, FGF9, FOXC1, GATA3, GRHPR, GRK3, HAGH, HES1, HOXB1, HOXD1, LGR5, MAP2K4, MAST2, MAST3, MAST4, NFIL3, PCBP3, PEX7, RAB37, RAP1GAP, RAP1GAP2, RBBP6, RBMS3, RFC1, RSU1, RUNX1, RUNX3, SLC16A4, TBC1D1, TBC1D4, TJP1, TJP3, TKT, TKTL2, TPST1, UVRAG
Column: supp_msv248_Jha_MBE_SupTabs_Revision.xlsx-SupTab5-Supplementary_table_5_SNP_in_top_1_and_5_PBS_tails_in_the_four_high-altitude_human_populations
Caption: Supplementary Data

Genes (28): AEBP2, CCDC66, CHRNB4, DSCAM, EGFR, EN1, ERBB4, FGF1, FGF10, FGF20, FGF9, FOXC1, GATA3, GRHPR, GRK3, HES1, LGR5, MAP2K4, MAST4, RAB37, RAP1GAP2, RBBP6, RBMS3, RSU1, RUNX1, RUNX3, TBC1D1, TJP1
Column: supp_msv248_Jha_MBE_SupTabs_Revision.xlsx-SupTab6-Unnamed_2
Caption: Supplementary Data

Paper: PMC4866538
